Paper: PMC5684111
Source: Rummagene, which extracts columns of genes from supplementary tables. Genes are given as human symbols even where the study used another organism, and not in the table's order.

Column: fimmu-08-01509.nxml--Phenotypic_marker
Genes (10): ABCG2, ALCAM, CD24, CD34, CD44, IL3RA, ITGA6, PROM1, SDC1, THY1
